Paper: PMC7935942
Source: Rummagene, which extracts columns of genes from supplementary tables. Genes are given as human symbols even where the study used another organism, and not in the table's order.

Column: 42003_2021_1822_MOESM6_ESM.xlsx-Supplementary_Data_3-Supplementary_Data_3
Caption: UC states respectively, accounting for the heavy impact of the biopsy location variable (Fig. **3**)  Supplementary Data 3
Genes (12): ABCC2, ADORA1, CACNA1C, CHRM4, CHRNB2, CYP2D6, GPR119, GRIA2, HRH4, SHBG, SLC6A4, TK1

Column: 42003_2021_1822_MOESM10_ESM.xlsx-Supplementary_data_7-Unnamed_10
Caption: CXCR1 and CXCR2 were mapped to a regulatory variant (rs116**7**)  Supplementary Data 7
Genes (152): ABCB1, ABCC1, ABCC2, ABL1, ADORA1, ADORA2A, ADORA2B, ADORA3, ADRA1A, ADRA2A, ADRA2B, ADRA2C, ADRB1, ADRB2, ADRB3, ALDH1A1, ALOX15, APAF1, APEX1, AR, AVPR1A, BLM, CACNA1C, CHRM1, CHRM2, CHRM3, CHRM4, CHRM5, CHRNA3, CHRNA4, CHRNA7, CHRNB2, CHRNB4, CNR1, CNR2, CXCR1, CXCR2, CXCR4, CYP1A2, CYP2C19, CYP2C9, CYP2D6, CYP3A4, DRD1, DRD2, DRD3, DRD4, ESR1, ESR2, FFAR1, FFAR4, GAA, GABRA1, GABRB2, GABRG2, GABRR2, GALR3, GMNN, GPBAR1, GPR119, GPR17, GRIA1, GRIA2, GRM1, GRM2, GRM3, GRM5, HBB, HCAR2, HIF1A, HPGD, HRH1, HRH2, HRH3, HRH4, HSD17B10, HSP90AA1, HTR1A, HTR1B, HTR1D, HTR1F, HTR2A, HTR2B, HTR2C, HTR3A, HTR4, HTR7, HTT, IDE, KCNH2, KDM4E, KMT2A, L3MBTL1, LMNA, LPAR1, LPAR2, LPAR3, LPAR5, MAPK1, MAPT, MEN1, MTOR, NCOR2, NFKB1, NOS2, NOS3, NPC1, NPSR1, NR1H4, NR2E3, NR3C1, NR3C2, OXER1, OXTR, P2RY1, P2RY11, P2RY14, P2RY2, P2RY4, P2RY6, PAX8, PGR, PKM, PMP22, PNP, POLB, PPARA, PPARG, PTPN7, RAB9A, RARA, RARB, RARG, RECQL, RIN1, RXRA, RXRB, RXRG, SHBG, SLC22A1, SLC22A3, SLC6A4, SMN1, SMN2, STAT6, THPO, THRB, TK1, TP53, TRPV1, TSHR, USP2

Column: 42003_2021_1822_MOESM9_ESM.xlsx-Supplementary_data_6-Unnamed_2
Caption: CXCR1 and CXCR2 were mapped to a regulatory variant (rs11**6**)  Supplementary Data 6
Genes (117): ABCB1, ABCC1, ABCC2, ABL1, ADORA1, ADORA2A, ADORA2B, ADORA3, ADRA1A, ADRA2A, ADRA2B, ADRA2C, ADRB1, ADRB2, ADRB3, APAF1, AR, AVPR1A, CACNA1C, CHRM1, CHRM2, CHRM3, CHRM4, CHRM5, CHRNA3, CHRNA4, CHRNA7, CHRNB2, CHRNB4, CNR1, CNR2, CXCR1, CXCR2, CXCR4, CYP1A2, CYP2C19, CYP2C9, CYP2D6, CYP3A4, DRD1, DRD2, DRD3, DRD4, ESR1, ESR2, FFAR1, FFAR4, GABRA1, GABRB2, GABRG2, GABRR2, GALR3, GPBAR1, GPR119, GPR17, GRIA1, GRIA2, GRM1, GRM2, GRM3, GRM5, HCAR2, HRH1, HRH2, HRH3, HRH4, HSP90AA1, HTR1A, HTR1B, HTR1D, HTR1F, HTR2A, HTR2B, HTR2C, HTR3A, HTR4, HTR7, IDE, KCNH2, LPAR1, LPAR2, LPAR3, LPAR5, NCOR2, NOS2, NOS3, NR1H4, NR2E3, NR3C1, NR3C2, OXER1, OXTR, P2RY1, P2RY11, P2RY14, P2RY2, P2RY4, P2RY6, PAX8, PGR, PNP, PPARA, PPARG, PTPN7, RARA, RARB, RARG, RIN1, RXRA, RXRB, RXRG, SHBG, SLC22A1, SLC22A3, SLC6A4, TK1, TRPV1

Column: 42003_2021_1822_MOESM7_ESM.xlsx-Supplementary_data_4-Supplementary_Data_4
Caption: association to IBD from the GWAS catalog13 and an extensive published review of IBD pathways1**4**  Supplementary Data 4
Genes (15): ADRA1D, ADRB2, CXCR4, DRD4, GABRG2, GRM2, HTR4, MCL1, NFKB1, PAX8, RARB, SLC22A3, STAT6, TBXAS1, THRB

Column: 42003_2021_1822_MOESM8_ESM.xlsx-Supplementary_data_5-Supplementary_Data_5
Caption: 4, 13 of which have metabolites with known modulation mechanisms (Fig. 4a–d; Supplementary Data **5**)  Supplementary Data 5
Genes (12): CXCR1, CXCR2, DRD4, GABRG2, GRM2, HTR4, MCL1, NOS2, PAX8, RARB, SLC22A3, TBXAS1

Column: 42003_2021_1822_MOESM5_ESM.xlsx-Supplementary_Data_2-Supplementary_Data_2
Caption: A total of 135 metabolites were provisionally connected to 80 different perspective targets (Fig. **2**)  Supplementary Data 2
Genes (87): ABCB1, ABCC1, ABCC2, ADRA1A, ADRA2A, ALDH1A1, ALOX15, APAF1, APEX1, AR, AVPR1A, BLM, CHRM1, CHRM2, CHRM3, CHRM4, CHRM5, CHRNA3, CHRNA4, CHRNA7, CHRNB2, CHRNB4, CNR1, CNR2, CYP1A2, CYP2C19, CYP2C9, CYP2D6, CYP3A4, ESR1, ESR2, FFAR1, FFAR4, GAA, GABRR2, GALR3, GMNN, GPBAR1, GPR119, HCAR2, HIF1A, HRH1, HRH2, HRH3, HRH4, HSD17B10, HSP90AA1, HTR1A, HTR1B, HTR1D, HTR1F, HTR2A, HTR2B, HTR2C, HTR3A, HTR4, HTR7, HTT, KCNH2, KMT2A, L3MBTL1, LMNA, LPAR1, LPAR2, LPAR3, LPAR5, MAPK1, MAPT, MEN1, NFKB1, NPSR1, OXER1, OXTR, PNP, POLB, PPARA, PTPN7, RAB9A, RECQL, SMN1, SMN2, THRB, TK1, TP53, TRPV1, TSHR, USP2
